Paper: PMC4124933
Source: Rummagene, which extracts columns of genes from supplementary tables. Genes are given as human symbols even where the study used another organism, and not in the table's order.

Column: v1.xml-Table_3-Unnamed_0; v1.xml-Table_4-Unnamed_0; v1.xml-Table_5-Unnamed_0
Genes (8): HLA-DQA1 HLA-A HLA-C HLA-B HLA-DPB1 HLA-DPA1 HLA-DRB1 HLA-DQB1
